Paper: PMC3836234 (part 4 of 7)
Gene lists read by software from the paper's tables and supplementary files (Rummagene). Names were converted to human gene symbols, whatever the organism studied; row order is not kept.

Column: NIHMS53739-supplement-6.xlsx-Gene_sets-Unnamed_304
Caption: The list of the specific gene sets analysed and their sources are available in **Supplementary Table 4**
Genes (8): HMGB3, NEK2, GPI, ATIC, NDC80, PHIP, SLC6A14, AP2B1

Column: NIHMS53739-supplement-6.xlsx-Gene_sets-Unnamed_305
Caption: The list of the specific gene sets analysed and their sources are available in **Supplementary Table 4**
Genes (8): CDH4, QSER1, COA1, SH3BP5, ATF5, MPEG1, ACIN1, HMMR

Column: NIHMS53739-supplement-6.xlsx-Gene_sets-Unnamed_306
Caption: The list of the specific gene sets analysed and their sources are available in **Supplementary Table 4**
Genes (6): LAPTM4B, CLDN19, FZD7, KCNQ5, UBE2C, MELK

Column: NIHMS53739-supplement-6.xlsx-Gene_sets-Unnamed_307
Caption: The list of the specific gene sets analysed and their sources are available in **Supplementary Table 4**
Genes (8): SRRT, SLC44A2, PKP4, ATF4, ARHGAP22, RAB3IP, VCAN, ARX

Column: NIHMS53739-supplement-6.xlsx-Gene_sets-Unnamed_308
Caption: The list of the specific gene sets analysed and their sources are available in **Supplementary Table 4**
Genes (7): SLC25A29, ANKRD6, NCS1, VWA3B, GPM6A, APOBEC3G, TIMELESS

Column: NIHMS53739-supplement-6.xlsx-Gene_sets-Unnamed_309
Caption: The list of the specific gene sets analysed and their sources are available in **Supplementary Table 4**
Genes (7): ACAA2, CTNNAL1, PRKACA, RASSF7, GPC6, MFAP5, ST3GAL4

Column: NIHMS53739-supplement-6.xlsx-Gene_sets-Unnamed_310
Caption: The list of the specific gene sets analysed and their sources are available in **Supplementary Table 4**
Genes (7): PPP1R16B, H2BC5, SCHIP1, NUP58, PRR11, ABCA5, PPM1H

Column: NIHMS53739-supplement-6.xlsx-Gene_sets-Unnamed_311
Caption: The list of the specific gene sets analysed and their sources are available in **Supplementary Table 4**
Genes (8): PXDN, MATN2, BICDL1, ARHGEF26, TCF3, GSTM2, PRMT5, WFS1

Column: NIHMS53739-supplement-6.xlsx-Gene_sets-Unnamed_312
Caption: The list of the specific gene sets analysed and their sources are available in **Supplementary Table 4**
Genes (8): UGT1A4, SLC46A1, MLF2, HNF1B, PA2G4, BLMH, EMC9, KCTD15

Column: NIHMS53739-supplement-6.xlsx-Gene_sets-Unnamed_313
Caption: The list of the specific gene sets analysed and their sources are available in **Supplementary Table 4**
Genes (7): MDFIC, CDCA2, TNFRSF12A, DENND3, LARGE1, BTBD8, LAMA4

Column: NIHMS53739-supplement-6.xlsx-Gene_sets-Unnamed_314
Caption: The list of the specific gene sets analysed and their sources are available in **Supplementary Table 4**
Genes (8): ASPH, ANKRD28, RBM3, MARCKSL1, BCAN, DTL, SBK1, GBP2

Column: NIHMS53739-supplement-6.xlsx-Gene_sets-Unnamed_315
Caption: The list of the specific gene sets analysed and their sources are available in **Supplementary Table 4**
Genes (7): GALK1, CEP152, SAMD9, HPGD, RAD51D, MKNK2, SPTA1

Column: NIHMS53739-supplement-6.xlsx-Gene_sets-Unnamed_316
Caption: The list of the specific gene sets analysed and their sources are available in **Supplementary Table 4**
Genes (6): PLEKHA7, RRM1, FGFR3, CASP9, CORO1A, EHD1

Column: NIHMS53739-supplement-6.xlsx-Gene_sets-Unnamed_317
Caption: The list of the specific gene sets analysed and their sources are available in **Supplementary Table 4**
Genes (8): KHSRP, DAZAP2, UHRF1, RAB11B, TRPM7, MUC5B, THEM6, PIERCE2

Column: NIHMS53739-supplement-6.xlsx-Gene_sets-Unnamed_318
Caption: The list of the specific gene sets analysed and their sources are available in **Supplementary Table 4**
Genes (8): C1D, DOCK10, HYI, P4HTM, IFIT1, BRCA2, NR3C2, CADM3

Column: NIHMS53739-supplement-6.xlsx-Gene_sets-Unnamed_319
Caption: The list of the specific gene sets analysed and their sources are available in **Supplementary Table 4**
Genes (7): TINAGL1, CLMB, ALDH1A3, PEG10, PRSS16, CXCR4, SEC22C

Column: NIHMS53739-supplement-6.xlsx-Gene_sets-Unnamed_320
Caption: The list of the specific gene sets analysed and their sources are available in **Supplementary Table 4**
Genes (7): CD44, CASP1, RFPL2, TULP4, ZNF608, ASPM, GTPBP10

Column: NIHMS53739-supplement-6.xlsx-Gene_sets-Unnamed_321
Caption: The list of the specific gene sets analysed and their sources are available in **Supplementary Table 4**
Genes (8): MYBL1, PARVA, RCE1, GPC3, DCN, SCARA3, METTL21A, PIK3AP1

Column: NIHMS53739-supplement-6.xlsx-Gene_sets-Unnamed_322
Caption: The list of the specific gene sets analysed and their sources are available in **Supplementary Table 4**
Genes (8): AFAP1L1, ITGBL1, CCNE2, SUV39H1, IL6R, CDK20, EHF, GANAB

Column: NIHMS53739-supplement-6.xlsx-Gene_sets-Unnamed_323
Caption: The list of the specific gene sets analysed and their sources are available in **Supplementary Table 4**
Genes (8): INSC, DST, BST2, CFLAR, MID1IP1, SKP2, MTCL1, MCAM

Column: NIHMS53739-supplement-6.xlsx-Gene_sets-Unnamed_324
Caption: The list of the specific gene sets analysed and their sources are available in **Supplementary Table 4**
Genes (8): SLC25A36, COL4A2, WDR59, CGN, ANK2, DUSP16, UNC5B, TOP2A

Column: NIHMS53739-supplement-6.xlsx-Gene_sets-Unnamed_325
Caption: The list of the specific gene sets analysed and their sources are available in **Supplementary Table 4**
Genes (7): DSC2, FUBP1, UBR5, SPTAN1, LHFPL6, BLMH, MCPH1

Column: NIHMS53739-supplement-6.xlsx-Gene_sets-Unnamed_326
Caption: The list of the specific gene sets analysed and their sources are available in **Supplementary Table 4**
Genes (8): PKMYT1, TJP1, RFTN1, COL4A3, LOXL2, ESRP1, B4GALT5, FERMT1

Column: NIHMS53739-supplement-6.xlsx-Gene_sets-Unnamed_327
Caption: The list of the specific gene sets analysed and their sources are available in **Supplementary Table 4**
Genes (7): ALDH3A1, ASCC2, TSC22D3, TSPAN32, SPACA9, TNNT2, GALNT3

Column: NIHMS53739-supplement-6.xlsx-Gene_sets-Unnamed_328
Caption: The list of the specific gene sets analysed and their sources are available in **Supplementary Table 4**
Genes (8): KCNK1, PCDH7, GATC, CPLX1, HSD17B13, TMEM54, APBB2, UBE2M

Column: NIHMS53739-supplement-6.xlsx-Gene_sets-Unnamed_329
Caption: The list of the specific gene sets analysed and their sources are available in **Supplementary Table 4**
Genes (8): MED8, GPRC5B, SPINK13, HDAC11, TYMS, TIPARP, SORCS1, SMTN

Column: NIHMS53739-supplement-6.xlsx-Gene_sets-Unnamed_330
Caption: The list of the specific gene sets analysed and their sources are available in **Supplementary Table 4**
Genes (8): TMEM120B, DCTN1, IFT74, BCAS4, ETV5, TRIM7, RHOT2, FOSL2

Column: NIHMS53739-supplement-6.xlsx-Gene_sets-Unnamed_331
Caption: The list of the specific gene sets analysed and their sources are available in **Supplementary Table 4**
Genes (7): H2BC12L, DNM3, PKM, CEMIP2, SLC39A8, WSB1, TTC39C

Column: NIHMS53739-supplement-6.xlsx-Gene_sets-Unnamed_332
Caption: The list of the specific gene sets analysed and their sources are available in **Supplementary Table 4**
Genes (8): AREG, CDKN3, VSIG4, TCOF1, CNN3, IFNAR2, APLP1, TUBB3

Column: NIHMS53739-supplement-6.xlsx-Gene_sets-Unnamed_333
Caption: The list of the specific gene sets analysed and their sources are available in **Supplementary Table 4**
Genes (8): EGR1, TTN, PTPRC, POC1A, TRUB1, FZD5, DHRS13, FOSL1

Column: NIHMS53739-supplement-6.xlsx-Gene_sets-Unnamed_334
Caption: The list of the specific gene sets analysed and their sources are available in **Supplementary Table 4**
Genes (8): FAR2, PDGFRL, CDKL2, FRAS1, NLN, ANKRD52, SOCS3, EHD1

Column: NIHMS53739-supplement-6.xlsx-Gene_sets-Unnamed_335
Caption: The list of the specific gene sets analysed and their sources are available in **Supplementary Table 4**
Genes (8): OPCML, NT5DC3, UPP1, DCK, DCLK3, SAFB2, ANKRD12, L1CAM

Column: NIHMS53739-supplement-6.xlsx-Gene_sets-Unnamed_336
Caption: The list of the specific gene sets analysed and their sources are available in **Supplementary Table 4**
Genes (8): SLC25A25, PDGFC, CDKN3, CLTC, CDC14B, H4C8, CPT1A, FGFR4

Column: NIHMS53739-supplement-6.xlsx-Gene_sets-Unnamed_337
Caption: The list of the specific gene sets analysed and their sources are available in **Supplementary Table 4**
Genes (8): TNFAIP2, GRPEL2, RHOT2, DUSP6, CTDSPL, PIMREG, STIL, LARP1

Column: NIHMS53739-supplement-6.xlsx-Gene_sets-Unnamed_338
Caption: The list of the specific gene sets analysed and their sources are available in **Supplementary Table 4**
Genes (7): PYGO2, SH2D4A, OCRL, PPL, RNASE7, TGFB2, CHORDC1

Column: NIHMS53739-supplement-6.xlsx-Gene_sets-Unnamed_339
Caption: The list of the specific gene sets analysed and their sources are available in **Supplementary Table 4**
Genes (7): P3H4, LRP5, KDELR3, FKBP1C, KIF20A, SPINK1, CAPN6

Column: NIHMS53739-supplement-6.xlsx-Gene_sets-Unnamed_340
Caption: The list of the specific gene sets analysed and their sources are available in **Supplementary Table 4**
Genes (6): PDCD2, STX11, CLMN, ATP2A2, RBM28, ADGRG6

Column: NIHMS53739-supplement-6.xlsx-Gene_sets-Unnamed_341
Caption: The list of the specific gene sets analysed and their sources are available in **Supplementary Table 4**
Genes (6): SAPCD2, REL, RASA4, PXDN, PIK3R2, ANKRD2

Column: NIHMS53739-supplement-6.xlsx-Gene_sets-Unnamed_342
Caption: The list of the specific gene sets analysed and their sources are available in **Supplementary Table 4**
Genes (6): SPTLC3, PMP22, ARRB1, PRKCE, INTS5, A2ML1

Column: NIHMS53739-supplement-6.xlsx-Gene_sets-Unnamed_343
Caption: The list of the specific gene sets analysed and their sources are available in **Supplementary Table 4**
Genes (5): SLC45A3, LENG8, TECPR2, KIF20A, IFITM3

Column: NIHMS53739-supplement-6.xlsx-Gene_sets-Unnamed_344
Caption: The list of the specific gene sets analysed and their sources are available in **Supplementary Table 4**
Genes (8): IKZF2, NCOA7, MC2R, TUBB2A, NCAPG, POLR2A, TELO2, KRAS

Column: NIHMS53739-supplement-6.xlsx-Gene_sets-Unnamed_345
Caption: The list of the specific gene sets analysed and their sources are available in **Supplementary Table 4**
Genes (7): FBN2, FKBP1A, THSD4, FAM107B, MST1R, H2AC7, NFIC

Column: NIHMS53739-supplement-6.xlsx-Gene_sets-Unnamed_346
Caption: The list of the specific gene sets analysed and their sources are available in **Supplementary Table 4**
Genes (7): LRATD2, KRT4, HS2ST1, SKA3, PRMT5, RAB1B, IRF5

Column: NIHMS53739-supplement-6.xlsx-Gene_sets-Unnamed_347
Caption: The list of the specific gene sets analysed and their sources are available in **Supplementary Table 4**
Genes (7): TLN1, C1orf74, CENPW, UBE2J1, NR4A2, PTPRS, CCND3

Column: NIHMS53739-supplement-6.xlsx-Gene_sets-Unnamed_348
Caption: The list of the specific gene sets analysed and their sources are available in **Supplementary Table 4**
Genes (7): FAM3C, CLCA1, PTMS, MCM6, TTK, TP63, ELFN2

Column: NIHMS53739-supplement-6.xlsx-Gene_sets-Unnamed_349
Caption: The list of the specific gene sets analysed and their sources are available in **Supplementary Table 4**
Genes (7): EPS8L2, IFI16, CCNB1, SRD5A1, ASAP2, JPH1, RNASEH2A

Column: NIHMS53739-supplement-6.xlsx-Gene_sets-Unnamed_350
Caption: The list of the specific gene sets analysed and their sources are available in **Supplementary Table 4**
Genes (8): DTNA, ARHGAP45, IFNA7, TCF4, KRT18, GNRHR, PCLAF, FSCN1

Column: NIHMS53739-supplement-6.xlsx-Gene_sets-Unnamed_351
Caption: The list of the specific gene sets analysed and their sources are available in **Supplementary Table 4**
Genes (8): MAP4K3, AKAP12, HTR3A, FOXP1, PLTP, BCL2L1, PSG9, ZNF302

Column: NIHMS53739-supplement-6.xlsx-Gene_sets-Unnamed_352
Caption: The list of the specific gene sets analysed and their sources are available in **Supplementary Table 4**
Genes (7): SFXN3, AURKA, IL1R1, G6PD, COTL1, MGST1, MICU2

Column: NIHMS53739-supplement-6.xlsx-Gene_sets-Unnamed_353
Caption: The list of the specific gene sets analysed and their sources are available in **Supplementary Table 4**
Genes (8): GRINA, SLC7A11, HIPK3, FBXO32, RECQL4, OLIG2, DENND1B, HMGB2

Column: NIHMS53739-supplement-6.xlsx-Gene_sets-Unnamed_354
Caption: The list of the specific gene sets analysed and their sources are available in **Supplementary Table 4**
Genes (8): SFRP1, GPLD1, PCSK1, ANK2, TGFBI, SOCS1, NALCN, LTBP1

Column: NIHMS53739-supplement-6.xlsx-Gene_sets-Unnamed_355
Caption: The list of the specific gene sets analysed and their sources are available in **Supplementary Table 4**
Genes (8): CNOT3, PSG1, ANK1, BCL2, CLCN5, COBLL1, MKRN1, FAM107B

Column: NIHMS53739-supplement-6.xlsx-Gene_sets-Unnamed_356
Caption: The list of the specific gene sets analysed and their sources are available in **Supplementary Table 4**
Genes (8): ATF7IP2, DUSP6, RFX1, ROR1, GLS, SMG7, FSIP1, TMEFF1

Column: NIHMS53739-supplement-6.xlsx-Gene_sets-Unnamed_357
Caption: The list of the specific gene sets analysed and their sources are available in **Supplementary Table 4**
Genes (7): CCDC88C, TMEM64, C9orf40, MEN1, DUSP6, THSD4, MX1

Column: NIHMS53739-supplement-6.xlsx-Gene_sets-Unnamed_358
Caption: The list of the specific gene sets analysed and their sources are available in **Supplementary Table 4**
Genes (8): CTSD, ACAT2, SETD3, CASP3, HECTD3, MYH14, NPHP1, GREB1

Column: NIHMS53739-supplement-6.xlsx-Gene_sets-Unnamed_359
Caption: The list of the specific gene sets analysed and their sources are available in **Supplementary Table 4**
Genes (8): NXPH4, TNF, EPS8, TRIM15, CCNF, ERMP1, OASL, RAD51C

Column: NIHMS53739-supplement-6.xlsx-Gene_sets-Unnamed_360
Caption: The list of the specific gene sets analysed and their sources are available in **Supplementary Table 4**
Genes (7): ATP6V0E2, RARG, FASLG, PROSER2, TMEM63A, PHF19, GABARAPL1

Column: NIHMS53739-supplement-6.xlsx-Gene_sets-Unnamed_361
Caption: The list of the specific gene sets analysed and their sources are available in **Supplementary Table 4**
Genes (8): BDNF, SCD5, DUSP11, CXCL8, LRCH3, FAM86B1, SPDL1, SMARCA1

Column: NIHMS53739-supplement-6.xlsx-Gene_sets-Unnamed_362
Caption: The list of the specific gene sets analysed and their sources are available in **Supplementary Table 4**
Genes (8): ZNF165, CRABP2, CENPV, PHGDH, COL12A1, PTPN7, SAMD9, RAI2

Column: NIHMS53739-supplement-6.xlsx-Gene_sets-Unnamed_363
Caption: The list of the specific gene sets analysed and their sources are available in **Supplementary Table 4**
Genes (8): PTPN22, HGSNAT, STON2, TNNT3, RGS16, WNT8A, E2F1, PTPN13

Column: NIHMS53739-supplement-6.xlsx-Gene_sets-Unnamed_364
Caption: The list of the specific gene sets analysed and their sources are available in **Supplementary Table 4**
Genes (8): PER1, HOXA2, TBC1D12, NAP1L5, SF3B4, PTPRC, DCLRE1C, RHOBTB3

Column: NIHMS53739-supplement-6.xlsx-Gene_sets-Unnamed_365
Caption: The list of the specific gene sets analysed and their sources are available in **Supplementary Table 4**
Genes (6): PRF1, NUSAP1, RASAL2, CYP1B1, RGS1, DGCR8

Column: NIHMS53739-supplement-6.xlsx-Gene_sets-Unnamed_366
Caption: The list of the specific gene sets analysed and their sources are available in **Supplementary Table 4**
Genes (7): TMED4, CHRNB1, PTGER4, CALM3, BAG1, RIMKLB, DIP2B

Column: NIHMS53739-supplement-6.xlsx-Gene_sets-Unnamed_367
Caption: The list of the specific gene sets analysed and their sources are available in **Supplementary Table 4**
Genes (7): ZNF367, OXCT1, CCDC125, ZNF273, ANKRD11, FAM111A, STAT5A

Column: NIHMS53739-supplement-6.xlsx-Gene_sets-Unnamed_368
Caption: The list of the specific gene sets analysed and their sources are available in **Supplementary Table 4**
Genes (7): TAGLN, TXNIP, CDS2, PPP4C, DYNLT2, SYBU, BCL2L1

Column: NIHMS53739-supplement-6.xlsx-Gene_sets-Unnamed_369
Caption: The list of the specific gene sets analysed and their sources are available in **Supplementary Table 4**
Genes (8): UAP1L1, HOMER3, CLK1, FOS, CDH4, MCM2, TUFT1, MEX3D

Column: NIHMS53739-supplement-6.xlsx-Gene_sets-Unnamed_370
Caption: The list of the specific gene sets analysed and their sources are available in **Supplementary Table 4**
Genes (7): PLK1, RCN2, PRKCI, JUN, SRC, SPAG5, CDCA7

Column: NIHMS53739-supplement-6.xlsx-Gene_sets-Unnamed_371
Caption: The list of the specific gene sets analysed and their sources are available in **Supplementary Table 4**
Genes (7): PSG5, CPNE2, MYB, AHNAK2, TIMM10, RHOB, PHLDA2

Column: NIHMS53739-supplement-6.xlsx-Gene_sets-Unnamed_372
Caption: The list of the specific gene sets analysed and their sources are available in **Supplementary Table 4**
Genes (7): LCK, NUP210, ZNF254, SEPTIN8, SPRY2, AXL, TUFT1

Column: NIHMS53739-supplement-6.xlsx-Gene_sets-Unnamed_373
Caption: The list of the specific gene sets analysed and their sources are available in **Supplementary Table 4**
Genes (5): HPF1, ETS1, CYP39A1, H2AZ1, NPM1

Column: NIHMS53739-supplement-6.xlsx-Gene_sets-Unnamed_374
Caption: The list of the specific gene sets analysed and their sources are available in **Supplementary Table 4**
Genes (5): PIERCE2, SHMT2, NFKB1, TMEM139, DLG5

Column: NIHMS53739-supplement-6.xlsx-Gene_sets-Unnamed_375
Caption: The list of the specific gene sets analysed and their sources are available in **Supplementary Table 4**
Genes (5): EXT1, RIMS2, RELA, LRP8, RIPOR2

Column: NIHMS53739-supplement-6.xlsx-Gene_sets-Unnamed_377
Caption: The list of the specific gene sets analysed and their sources are available in **Supplementary Table 4**
Genes (5): IL13, RAPGEFL1, SGO2, PDXK, H4C8

Column: NIHMS53739-supplement-6.xlsx-Gene_sets-Unnamed_378
Caption: The list of the specific gene sets analysed and their sources are available in **Supplementary Table 4**
Genes (7): IL2RB, ESRP2, USP13, CCDC136, PDK2, COL4A2, LGALS3

Column: NIHMS53739-supplement-6.xlsx-Gene_sets-Unnamed_379
Caption: The list of the specific gene sets analysed and their sources are available in **Supplementary Table 4**
Genes (6): MKI67, TMEM201, GJB3, TENT5A, IL2RG, BCL2L1

Column: NIHMS53739-supplement-6.xlsx-Gene_sets-Unnamed_380
Caption: The list of the specific gene sets analysed and their sources are available in **Supplementary Table 4**
Genes (5): CYBB, ASAP1, SFRP1, NOTCH3, SLC9A7

Column: NIHMS53739-supplement-6.xlsx-Gene_sets-Unnamed_381
Caption: The list of the specific gene sets analysed and their sources are available in **Supplementary Table 4**
Genes (6): TCF7L1, SUGCT, JUNB, F11R, FAM107B, CEP55

Column: NIHMS53739-supplement-6.xlsx-Gene_sets-Unnamed_382
Caption: The list of the specific gene sets analysed and their sources are available in **Supplementary Table 4**
Genes (7): FKBP14, AREG, GRAMD2B, CPEB1, ULBP1, HEXB, KLRC1

Column: NIHMS53739-supplement-6.xlsx-Gene_sets-Unnamed_383
Caption: The list of the specific gene sets analysed and their sources are available in **Supplementary Table 4**
Genes (6): TM4SF19, KLHDC1, BIRC5, RFT1, NKG7, TMEM80

Column: NIHMS53739-supplement-6.xlsx-Gene_sets-Unnamed_384
Caption: The list of the specific gene sets analysed and their sources are available in **Supplementary Table 4**
Genes (6): NEDD4L, RABEPK, ABHD17C, IFI30, NCAPG2, LIFR

Column: NIHMS53739-supplement-6.xlsx-Gene_sets-Unnamed_385
Caption: The list of the specific gene sets analysed and their sources are available in **Supplementary Table 4**
Genes (6): RACGAP1, CBLB, CNKSR3, CLEC4M, TMEFF2, CDH4

Column: NIHMS53739-supplement-6.xlsx-Gene_sets-Unnamed_386
Caption: The list of the specific gene sets analysed and their sources are available in **Supplementary Table 4**
Genes (7): ETV5, TFDP1, SPRED1, FYB1, TXNIP, DSE, PCNA

Column: NIHMS53739-supplement-6.xlsx-Gene_sets-Unnamed_387
Caption: The list of the specific gene sets analysed and their sources are available in **Supplementary Table 4**
Genes (6): AXL, CR1, HMGA1, SLC16A4, LETM2, USP39

Column: NIHMS53739-supplement-6.xlsx-Gene_sets-Unnamed_388
Caption: The list of the specific gene sets analysed and their sources are available in **Supplementary Table 4**
Genes (6): FAS, SRSF5, H2AX, HSD17B2, PTGER4, RYBP

Column: NIHMS53739-supplement-6.xlsx-Gene_sets-Unnamed_389
Caption: The list of the specific gene sets analysed and their sources are available in **Supplementary Table 4**
Genes (7): RO60, TLR4, HES2, EPN1, BRCA1, EGFLAM, FCF1

Column: NIHMS53739-supplement-6.xlsx-Gene_sets-Unnamed_390
Caption: The list of the specific gene sets analysed and their sources are available in **Supplementary Table 4**
Genes (7): TRMT2B, SLC25A15, LIMS1, DCN, HES1, GALNT3, CX3CR1

Column: NIHMS53739-supplement-6.xlsx-Gene_sets-Unnamed_391
Caption: The list of the specific gene sets analysed and their sources are available in **Supplementary Table 4**
Genes (6): TGFB2, KLF6, BANP, HMGA1, KLHL4, KLRC3

Column: NIHMS53739-supplement-6.xlsx-Gene_sets-Unnamed_392
Caption: The list of the specific gene sets analysed and their sources are available in **Supplementary Table 4**
Genes (7): PRKCA, TPX2, TGFB2, EXO1, ITGB1, CDK9, PLOD2

Column: NIHMS53739-supplement-6.xlsx-Gene_sets-Unnamed_393
Caption: The list of the specific gene sets analysed and their sources are available in **Supplementary Table 4**
Genes (7): DOT1L, ASB15, SULT1E1, LTBP2, RAB32, PRKCD, DHRS13

Column: NIHMS53739-supplement-6.xlsx-Gene_sets-Unnamed_394
Caption: The list of the specific gene sets analysed and their sources are available in **Supplementary Table 4**
Genes (6): PRKCE, SH2D5, ALOX5AP, ACSL6, ANKRD29, RASAL2

Column: NIHMS53739-supplement-6.xlsx-Gene_sets-Unnamed_395
Caption: The list of the specific gene sets analysed and their sources are available in **Supplementary Table 4**
Genes (6): FGF2, YPEL3, RRBP1, CCN1, FGFR3, RAF1

Column: NIHMS53739-supplement-6.xlsx-Gene_sets-Unnamed_396
Caption: The list of the specific gene sets analysed and their sources are available in **Supplementary Table 4**
Genes (7): SERPINB3, SYDE1, QSER1, SLC16A4, BRIP1, PNRC2, XBP1

Column: NIHMS53739-supplement-6.xlsx-Gene_sets-Unnamed_397
Caption: The list of the specific gene sets analysed and their sources are available in **Supplementary Table 4**
Genes (6): EXPH5, TNFAIP2, TXNDC11, CLSPN, TK1, PTCH1

Column: NIHMS53739-supplement-6.xlsx-Gene_sets-Unnamed_398
Caption: The list of the specific gene sets analysed and their sources are available in **Supplementary Table 4**
Genes (6): FOXRED1, NKX3-1, HBEGF, CCL3L1, PDCD6, ABCC5

Column: NIHMS53739-supplement-6.xlsx-Gene_sets-Unnamed_399
Caption: The list of the specific gene sets analysed and their sources are available in **Supplementary Table 4**
Genes (7): TGOLN2, AQP4, NUDT15, SIM2, NDUFA12, OAS1, GLS

Column: NIHMS53739-supplement-6.xlsx-Gene_sets-Unnamed_400
Caption: The list of the specific gene sets analysed and their sources are available in **Supplementary Table 4**
Genes (6): ITGA10, NSD2, KLF13, RHOF, IL1A, FZD1

Column: NIHMS53739-supplement-6.xlsx-Gene_sets-Unnamed_401
Caption: The list of the specific gene sets analysed and their sources are available in **Supplementary Table 4**
Genes (7): TMEM43, SLC22A15, SNTG1, RFC3, TPI1, DNAJC12, PASK

Column: NIHMS53739-supplement-6.xlsx-Gene_sets-Unnamed_402
Caption: The list of the specific gene sets analysed and their sources are available in **Supplementary Table 4**
Genes (7): DIXDC1, STEAP2, OSBP2, MTFR2, ARHGDIA, TSC22D3, TPD52

Column: NIHMS53739-supplement-6.xlsx-Gene_sets-Unnamed_404
Caption: The list of the specific gene sets analysed and their sources are available in **Supplementary Table 4**
Genes (6): CA12, KIF2C, SDCCAG8, SFXN1, ATAD2, LTB

Column: NIHMS53739-supplement-6.xlsx-Gene_sets-Unnamed_405
Caption: The list of the specific gene sets analysed and their sources are available in **Supplementary Table 4**
Genes (6): QSOX1, HPF1, BUB1B, DTX4, KLF6, NAP1L2

Column: NIHMS53739-supplement-6.xlsx-Gene_sets-Unnamed_406
Caption: The list of the specific gene sets analysed and their sources are available in **Supplementary Table 4**
Genes (6): PDIA3, C1orf21, CSRP1, CFAP251, PBK, BRCA2

Column: NIHMS53739-supplement-6.xlsx-Gene_sets-Unnamed_407
Caption: The list of the specific gene sets analysed and their sources are available in **Supplementary Table 4**
Genes (7): TMEM54, GZMB, VSNL1, LDB1, CERT1, SAMD4A, EVI2B

Column: NIHMS53739-supplement-6.xlsx-Gene_sets-Unnamed_408
Caption: The list of the specific gene sets analysed and their sources are available in **Supplementary Table 4**
Genes (5): MYO5C, KCNK1, PSMB1, PLEC, THBS1

Column: NIHMS53739-supplement-6.xlsx-Gene_sets-Unnamed_409
Caption: The list of the specific gene sets analysed and their sources are available in **Supplementary Table 4**
Genes (6): DTL, TRMT13, SNX24, MED13L, S100A4, JUN

Column: NIHMS53739-supplement-6.xlsx-Gene_sets-Unnamed_410
Caption: The list of the specific gene sets analysed and their sources are available in **Supplementary Table 4**
Genes (7): COL7A1, DOCK5, HMGA1, CDC42EP3, SMAD7, FLT3LG, MME

Column: NIHMS53739-supplement-6.xlsx-Gene_sets-Unnamed_411
Caption: The list of the specific gene sets analysed and their sources are available in **Supplementary Table 4**
Genes (6): TRIM69, DACH2, ZNF185, NMI, CTDSP2, KDELR2

Column: NIHMS53739-supplement-6.xlsx-Gene_sets-Unnamed_412
Caption: The list of the specific gene sets analysed and their sources are available in **Supplementary Table 4**
Genes (6): NF2, ALPK2, CCDC171, STAT5B, NTF4, JAK2

Column: NIHMS53739-supplement-6.xlsx-Gene_sets-Unnamed_413
Caption: The list of the specific gene sets analysed and their sources are available in **Supplementary Table 4**
Genes (6): TM7SF2, CENPU, OSBP2, USP53, FYN, MBNL2

Column: NIHMS53739-supplement-6.xlsx-Gene_sets-Unnamed_414
Caption: The list of the specific gene sets analysed and their sources are available in **Supplementary Table 4**
Genes (5): PSIP1, CREG1, LYN, CTH, RRAGD

Column: NIHMS53739-supplement-6.xlsx-Gene_sets-Unnamed_415
Caption: The list of the specific gene sets analysed and their sources are available in **Supplementary Table 4**
Genes (6): NEK2, DCAF1, GRAMD2B, IL10RB, SRC, TPBG

Column: NIHMS53739-supplement-6.xlsx-Gene_sets-Unnamed_416
Caption: The list of the specific gene sets analysed and their sources are available in **Supplementary Table 4**
Genes (6): PLPP2, NUSAP1, ESRRG, PHF14, MNS1, YES1

Column: NIHMS53739-supplement-6.xlsx-Gene_sets-Unnamed_417
Caption: The list of the specific gene sets analysed and their sources are available in **Supplementary Table 4**
Genes (5): NTN4, CFH, SGK1, IL12RB1, HMMR

Column: NIHMS53739-supplement-6.xlsx-Gene_sets-Unnamed_418
Caption: The list of the specific gene sets analysed and their sources are available in **Supplementary Table 4**
Genes (6): MELK, CYP1B1, RBM10, STRA6, IL12RB2, MYO1B

Column: NIHMS53739-supplement-6.xlsx-Gene_sets-Unnamed_419
Caption: The list of the specific gene sets analysed and their sources are available in **Supplementary Table 4**
Genes (7): SLC29A2, WEE1, ESPL1, TK1, ABCB1, VCAN, CCPG1

Column: NIHMS53739-supplement-6.xlsx-Gene_sets-Unnamed_420
Caption: The list of the specific gene sets analysed and their sources are available in **Supplementary Table 4**
Genes (5): SLC25A29, NEGR1, BAIAP2L1, COX7B, JCHAIN

Column: NIHMS53739-supplement-6.xlsx-Gene_sets-Unnamed_421
Caption: The list of the specific gene sets analysed and their sources are available in **Supplementary Table 4**
Genes (6): DEPDC1, AK2, LILRB4, AKT2, PLA2G4A, PLAU

Column: NIHMS53739-supplement-6.xlsx-Gene_sets-Unnamed_422
Caption: The list of the specific gene sets analysed and their sources are available in **Supplementary Table 4**
Genes (6): CFI, PLAUR, TEAD1, MARCHF6, MFAP5, BUB1

Column: NIHMS53739-supplement-6.xlsx-Gene_sets-Unnamed_423
Caption: The list of the specific gene sets analysed and their sources are available in **Supplementary Table 4**
Genes (6): SCHIP1, PALM2AKAP2, CAMK2N1, KIR2DL1, MOB3A, FAT2

Column: NIHMS53739-supplement-6.xlsx-Gene_sets-Unnamed_424
Caption: The list of the specific gene sets analysed and their sources are available in **Supplementary Table 4**
Genes (6): FZD7, KIR2DL2, PIN1, STEAP4, AFF1, EMP2

Column: NIHMS53739-supplement-6.xlsx-Gene_sets-Unnamed_425
Caption: The list of the specific gene sets analysed and their sources are available in **Supplementary Table 4**
Genes (6): ACTN1, NDRG1, CENPH, VAV3, MYO5B, IL6

Column: NIHMS53739-supplement-6.xlsx-Gene_sets-Unnamed_426
Caption: The list of the specific gene sets analysed and their sources are available in **Supplementary Table 4**
Genes (7): FADS6, IL1B, PXDN, TGM1, ATG7, TMEM170B, TAB3

Column: NIHMS53739-supplement-6.xlsx-Gene_sets-Unnamed_427
Caption: The list of the specific gene sets analysed and their sources are available in **Supplementary Table 4**
Genes (6): FSTL1, CXCL8, TRIM29, FAM110B, KCTD15, ULBP2
